Gene lists read by software from the paper's tables and supplementary files (Rummagene). Names were converted to human gene symbols, whatever the organism studied; row order is not kept.

Genes (47): ACO2, ACTG1, AHI1, ALMS1, ARL13B, BBS1, BBS12, BBS2, BBS4, BBS5, BBS7, BBS9, CC2D2A, CDH23, CFAP418, CTSD, CWC27, EYS, FLVCR1, GALE, GLI1, HADHA, HK1, IFT140, IFT81, INPP5E, LRRC32, MCOLN1, MKKS, MT-ATP6, NPHP4, NYX, OTX2, PDE6B, PEX1, PEX6, RDH12, RHO, RPGR, RPGRIP1, SCAPER, TMEM216, TMEM67, USH2A, VPS13B, WDPCP, WFS1
Column: 439_2021_2343_MOESM2_ESM.xlsx-Suppl_Table_S7-Unnamed_2
Caption: Supplementary file2 (XLSX 77 kb)

Genes (35): ACTG1, AHI1, ALMS1, ARL13B, BBS1, BBS12, BBS2, BBS4, BBS5, BBS7, BBS9, CDH23, CFAP418, CTSD, CWC27, EYS, FLVCR1, GALE, HADHA, IFT140, IFT81, INPP5E, LRRC32, MCOLN1, MKKS, MT-ATP6, NPHP4, PEX1, RPGR, RPGRIP1, SCAPER, TMEM216, TMEM67, USH2A, VPS13B
Column: 439_2021_2343_MOESM2_ESM.xlsx-Suppl_Table_S8-Unnamed_8
Caption: Supplementary file2 (XLSX 77 kb)

Genes (37): ACTG1, AHI1, ALMS1, ARL13B, BBS1, BBS12, BBS2, BBS4, BBS5, BBS7, BBS9, CC2D2A, CDH23, CFAP418, CTSD, CWC27, EYS, FLVCR1, GALE, HADHA, IFT140, IFT81, INPP5E, LRRC32, MCOLN1, MKKS, MT-ATP6, NPHP4, NYX, PEX1, RPGR, RPGRIP1, SCAPER, TMEM216, TMEM67, USH2A, VPS13B
Column: 439_2021_2343_MOESM2_ESM.xlsx-Suppl_Table_S8-Unnamed_33
Caption: Supplementary file2 (XLSX 77 kb)

Paper: PMC8553673
